Paper: PMC12127551
Source: Rummagene, which extracts columns of genes from supplementary tables. Genes are given as human symbols even where the study used another organism, and not in the table's order.

Column: mmc1.pdf-5-Unnamed_0; mmc1.pdf-6-Gene
Genes (14): TAAR9, L3MBTL4, MKI67, GTSF1L, BICD2, CPA3, NT5DC4, TMEM131L, PLA2G2F, KRT24, DYTN, CACNA2D4, CES3, TAS2R16

Column: mmc4.xlsx-Data_S3-dupln0-6-Genes
Genes (175): OR1L4, OR6C1, C1QTNF4, ZNF354A, B4GALT7, CYB561, EEFSEC, CSTB, OR8A1, FAM50A, THADA, OR1L8, LYZL6, APBB2, OR10A2, MRFAP1, ANHX, INMT, OR8U9, TOMM22, TACR1, COX6B1, SYNGR2, C1orf94, CKB, TM4SF5, CALCB, ERAL1, ATP1A2, HPRT1, PLEKHH2, KCMF1, KDM4D, EIF1, CALM2, RNF113B, GABRR1, OR2S2, PPDPF, DNAJB6, RP9, OR5AC2, IFNW1, CD200R1, RPL10A, HBA1, OR13C3, PAPOLB, CFAP144, REST, RPS4X, TMEM129, TUBG1, OR5P2, OR9K2, RBBP4, LEFTY2, TOPAZ1, RPL17, DCAF12L1, CIMAP3, CPXCR1, MUC16, CLDN6, WRAP53, ZNF75A, HIC1, ZCCHC18, TRIM58, OR2V2, RBIS, MYL12B, CRYZ, SERPINA3, OR8K3, PYCR1, SPTLC3, RPSA2, GCSH, PDHA1, DDT, STAT5A, CNTNAP4, OR52J3, OR6C75, OR11G2, LOC102724594, TMC6, RPS2, DAXX, ADCY1, WDR54, PROKR2, UGT3A1, CYP2J2, CLIC4, RPS27, ALDH1A1, SPATA31F1, BLMH, CNTROB, GBP6, RPL37A, ZNHIT3, ZNF805, AOC3, CTRB2, GJC2, RNASE1, CD36, CSNK1E, OR2H2, OR4B1, OR2B3, RPS26, SCAND1, PDX1, ARGFX, OAS1, OR14I1, ESAM, ZSCAN4, SKI, GML, OR5L1, HSD17B6, EIF1AX, OR4A47, MAGEB16, GPRASP1, OR5W2, SNAP47, VIPR2, CD300LB, TRPV6, UTP18, EPX, OR5B12, HMGN1, USP3, CLDN22, OR5AN1, DIP2C, VMO1, TUBA4B, ITGA7, OR4X2, ZNF677, SETSIP, SCGB3A2, OR5K3, TMPRSS7, RPL29, ABCC4, OR4C16, CD1D, ADGRE2, NAT8, LARP4B, WNT7B, TCEAL9, GJB2, OR4D1, CRIP1, SCML1, AFG2B, LPO, GDPD4, TLNRD1, OR5J2, GIMAP7, FARS2, OR8H3, OXCT2, VIM

Column: mmc5.xlsx-Data_S4-PAML118-Gene
Genes (118): DNAI4, VILL, MAP3K21, MEN1, NGRN, KIAA1549L, ZCCHC14, NAPA, APOB, RUVBL1, ENAH, DDB2, TMEM252, STAG3, CBFB, PEX11A, PAQR6, ADISSP, CARMIL2, DCAF13, MYO9B, TNFRSF8, TAPT1, PAK3, C3orf62, LAMC3, SIRT3, FAM186B, WNT8A, ITPR2, NMB, HADHA, FA2H, RNF19B, POLRMT, FGA, APEH, CLIP1, DENND1B, TMEM235, KRT75, FANCA, ZNF408, SAXO4, ITGA11, SIGLEC1, PPIP5K1, GZMA, BRK1, SLC1A1, PSMD2, SAXO5, CTHRC1, ABRAXAS2, CDC42, CCT6B, TP53BP1, LYNX1, FAM161A, PTCHD1, PCSK2, ACSL6, LHX9, CARF, MTO1, TAS2R3, NAA60, MON1B, UBE2N, APLP1, GPR45, SCUBE1, ZNF112, PHKG2, HSF4, ADGRG7, MMRN1, EIF2B2, HPDL, NEDD4L, DENND1C, NFIA, POU1F1, BRAF, TGFBR3L, CRYBG3, KLHDC4, AKAP5, NEDD9, METTL25B, IGFN1, AIRIM, SPIN1, RET, HACD3, CCDC80, TP53INP2, LCLAT1, GNAZ, RAB37, OXLD1, GRIP1, NOLC1, DLL3, ZNF384, RBSN, LATS2, PTPRJ, PSMD9, NPTX2, TNPO3, INVS, TAT, CTNNA2, PLLP, RBL1, ARMH4, SLC35C1

Column: mmc6.xlsx-Data_S5-INDEL128-Gene
Genes (128): ELL3, VWCE, NHSL1, CD9, AHR, LRRN4, OVCH2, UCMA, ZNF445, LRTM3, FNDC3A, CHERP, PRDM14, ZMYND11, KPLCE, NEK8, KCP, GPATCH4, CD207, KNSTRN, PPP1R9A, CCKBR, DPP7, SAYSD1, MLPH, CAVIN2, FOXA3, CEP85, SEC24C, ANKLE2, ITIH6, TUT4, TAAR9, ZNF638, PHACTR4, JAM3, TOLLIP, ZFHX2, RBM34, GTSE1, VAC14, XKR7, FAM13C, FAM227A, TMC5, KTN1, DDX31, GOLGA5, RELL1, EPB41L2, PKD2L1, MRPS22, TPCN2, SPATS2, RBM33, TOPBP1, ESPNL, DDIAS, CARNS1, FAM114A1, SETD5, CCDC171, DGKK, BOD1L1, CASKIN2, ZFHX3, MRPS7, COL24A1, SPMAP2, IKZF2, ZNF106, MROH7, ZC3H11D, TAF11, SNX12, LDB3, URB1, DNAJC22, PCNT, C10orf71, NAV3, ZNHIT6, SYCP2L, GOLIM4, HEATR4, FYB2, ARHGAP29, WDR47, SEMA4D, FURIN, BEND3, PHF3, IL1RAPL2, ARHGAP21, ITPRID2, SMOC1, PKNOX2, ECI1, NCAPH2, MAGI3, PRDX4, LIMA1, ANKRD35, FGF17, ATN1, HMGCR, PTPN22, SLC4A3, MCM3AP, MAP3K4, CCDC148, CPLANE1, DRC11L, COL6A5, WNK2, HOMEZ, DUS3L, TMEM235, BMP6, TRIT1, TMEM87A, TICRR, GRIK5, ZNF407, UBAP2, GRID2IP, SLC24A1, RASEF
